Paper: PMC12287535
Gene lists read by software from the paper's tables and supplementary files (Rummagene). Names were converted to human gene symbols, whatever the organism studied; row order is not kept.

Column: 41598_2025_11151_MOESM1_ESM.pdf-0-ACTR10
Genes (29): ACVR2B, ADAM12, ADAM19, ADAM28, ADAMTS14, ADAMTS2, ADAMTS6, ADAMTSL4, ADCK2, ADCY7, ADH5, ADI1, ADIG, ADIPOR2, ADO, ADORA2B, ADPRM, AFF3, AGBL5, AGGF1, AGTR1, AHCY, AHNAK2, AHR, AIF1L, AIFM1, AIFM2, AIMP2, MAPDA

Column: 41598_2025_11151_MOESM1_ESM.pdf-1-AP1G1
Genes (30): AP1S3, AP4S1, AP5M1, AP5S1, APBB2, APC, APCDD1L, APMAP, APOA1, APOA5, APOL2, APOLD1, APOM, APOO, APOOL, APPL1, APTX, AQP11, AQP3, AQP4, ARF4, ARFGAP1, ARFGEF1, ARHGAP21, ARHGAP23, ARHGAP24, ARHGAP4, ARHGAP5, ARHGEF2, ARHGEF38

Column: 41598_2025_11151_MOESM1_ESM.pdf-3-BANF2
Genes (27): BANP, BASP1, BATF3, BAZ1A, BAZ2A, BBS12, BCAP31, BCAS2, BCAS3, BCAT1, BCAT2, BCCIP, BCDIN3D, BCL2, BCL2L14, BCL9, BCL9L, BCS1L, BDH1, BEAN1, BET1, BET1L, BEX1, BEX2, BEX4, BEX5, BFSP1

Column: 41598_2025_11151_MOESM1_ESM.pdf-4-C1orf109
Genes (41): C1QBP, C1QTNF3, C1QTNF6, C1RL, C1orf122, C1orf210, C1orf56, C21orf58, C22orf23, C22orf39, C2CD4A, C2orf76, C3, C4orf33, C4orf46, C6orf89, C8orf33, C8orf48, C8orf76, C8orf82, C9orf78, C9orf85, CA4, CAAP1, CAB39L, CACNB1, CACNG4, CALHM1, CALR, CAMKMT, CANX, CAPN12, CAPN2, CAPS2, CAPSL, CAPZA1, FSAF1, MISO1, PEX39, SPMIP4, SPMIP6

Column: 41598_2025_11151_MOESM1_ESM.pdf-5-CCDC110
Genes (28): CCDC120, CCDC121, CCDC126, CCDC134, CCDC14, CCDC25, CCDC28A, CCDC51, CCDC62, CCDC8, CCDC82, CCDC85A, CCDC87, CCDC90B, CCL11, CCL13, CCL2, CCL22, CCNB1IP1, CCNC, CCNG2, CCNI, CCNL2, CCNO, CCNY, CCR1, CCR8, VMA22

Column: 41598_2025_11151_MOESM1_ESM.pdf-6-CCZ1B
Genes (43): CD101, CD164, CD180, CD1A, CD1B, CD1C, CD207, CD22, CD24, CD3E, CD55, CD86, CDADC1, CDC123, CDC23, CDC25B, CDC25C, CDC26, CDC42EP3, CDCA2, CDH11, CDH16, CDH17, CDH3, CDH4, CDIP1, CDK19, CDK2AP2, CDK5, CDK5R1, CDKN2B, CDON, CEACAM21, CEACAM6, CELSR3, CENPE, CENPF, CENPI, CENPK, CEP57, CEP70, CETN2, XTBD1

Column: 41598_2025_11151_MOESM1_ESM.pdf-8-CLIC3
Genes (18): CLIP2, CLIP3, CLK2, CLN5, CLNK, CLSPN, CLUL1, CLYBL, CMC1, CMC2, CMPK1, CMTM3, CMTM4, CMTR2, CNDP2, CNIH1, CNNM2, IFT38

Column: 41598_2025_11151_MOESM1_ESM.pdf-9-COPRS
Genes (18): COPS3, COPS4, COPS5, COPS6, COPS7A, COPS8, COPZ1, COPZ2, COQ3, COQ4, COQ5, COQ7, COX10, COX11, COX14, COX15, COX16, COX17

Column: 41598_2025_11151_MOESM1_ESM.pdf-10-DHRS12
Genes (38): DHRS7, DHRS7B, DHX29, DHX32, DHX35, DIABLO, DIO1, DIO2, DIRAS1, DIRAS2, DLD, DLG3, DMBX1, DMGDH, DMKN, DMXL2, DNAAF2, DNAJA2, DNAJA3, DNAJB11, DNAJB9, DNAJC14, DNAJC19, DNAJC27, DNAJC28, DNAJC3, DNAJC5, DNAJC8, DNAL4, DNALI1, DNASE2, DNM1, DOK2, DPAGT1, DPCD, DPH3, DPH5, DPM2

Column: 41598_2025_11151_MOESM1_ESM.pdf-11-EPHA8
Genes (39): EPHB3, EPHX2, EPM2A, EPS15, ERBB3, ERC2, ERCC6L2, ERI2, ERI3, ERLEC1, ERMN, ERMP1, ERP29, ERP44, ESAM, ESD, ESPL1, ESRRG, ESYT2, ETFA, ETFB, ETNK1, ETNPPL, EVI5, EXD2, EXOC5, EXOSC4, EXOSC7, EYA3, F8, FAAH, FABP4, FAHD2A, FAIM, FAM111A, FAM131B, HYCC2, SIRAL1, VCF2

Column: 41598_2025_11151_MOESM1_ESM.pdf-12-FITM2
Genes (16): FKBP2, FKBP4, FKBPL, FLNA, FLRT1, FMNL1, FN1, FNBP1L, FOLR1, FOXE1, FOXJ3, FOXL1, FOXO1, FOXQ1, FREM2, FRMD5

Column: 41598_2025_11151_MOESM1_ESM.pdf-13-GLDC
Genes (41): GLE1, GLI2, GLO1, GLRX2, GLRX5, GLT8D1, GLUL, GMDS, GMPPA, GMPR2, GNA14, GNAI1, GNAL, GNAO1, GNE, GNG11, GNS, GOLGA1, GOLGA5, GOLGA7, GOLGA7B, GOLPH3L, GON4L, GORASP1, GOSR2, GOT1, GOT2, GPAA1, GPALPP1, GPAM, GPATCH8, GPBP1, GPD1L, GPER1, GPKOW, GPM6A, GPN3, GPR153, GPR161, GPR173, GPR180

Column: 41598_2025_11151_MOESM1_ESM.pdf-14-KLHL9
Genes (17): KLK10, KLLN, KNOP1, KNTC1, KRABD4, KRIT1, KRT10, KRT19, KRT80, KRTCAP2, KY, L1CAM, LAMA3, LAMB3, LAMC2, LAMP3, LAMP5

Column: 41598_2025_11151_MOESM1_ESM.pdf-16-MRPS22
Genes (8): KGD4, MRPS26, MRPS27, MRPS28, MRPS30, MRPS31, MRPS33, MRPS35

Column: 41598_2025_11151_MOESM1_ESM.pdf-18-NKX3-2
Genes (24): NLGN2, NLGN3, NLK, NMB, NME5, NME7, NMNAT1, NMRAL1, NNAT, NNT, NOD1, NOL7, NOLC1, NOS1AP, NOVA2, NPC1, NPHP1, NPR3, NPRL2, NPTX1, NPTXR, NQO1, NR1H3, NR2C1

Column: 41598_2025_11151_MOESM1_ESM.pdf-19-OAS3
Genes (5): OAT, OAZ1, OAZ2, OCA2, OCRL

Column: 41598_2025_11151_MOESM1_ESM.pdf-20-NTNG1
Genes (23): NUBP1, NUBPL, NUCB1, NUCB2, NUDCD2, NUDT13, NUDT15, NUDT16, NUDT16L1, NUDT17, NUDT5, NUDT6, NUDT7, NUDT9, NUMBL, NUP160, NUP188, NUP35, NUP37, NUP50, NUS1, NXN, OARD1

Column: 41598_2025_11151_MOESM1_ESM.pdf-21-PDAP1
Genes (23): PDCD2, PDCL, PDE6D, PDHA1, PDHB, PDIA3, PDIA4, PDIA6, PDLIM4, PDLIM7, PDPR, PDRG1, PDSS2, PDZD7, PEAK1, PEBP1, PEF1, PEG3, PELI1, PELO, PEPD, PER2, PEX1

Column: 41598_2025_11151_MOESM1_ESM.pdf-24-PPCDC
Genes (36): PPCS, PPIB, PPIC, PPID, PPIE, PPIF, PPIL1, PPIL6, PPM1A, PPM1D, PPM1L, PPM1N, PPP1CA, PPP1CC, PPP1R15B, PPP1R1B, PPP1R37, PPP1R9B, PPP2CA, PPP2CB, PPP2R1B, PPP2R2D, PPP3CB, PPP4R2, PPP6C, PPRC1, PRADC1, PRCP, PRDM16, PRDM5, PRDX1, PRDX3, PRDX5, PRDX6, PRKACB, PRKAG1

Column: 41598_2025_11151_MOESM1_ESM.pdf-25-PRR15L
Genes (25): PRR5L, PRRC2C, PRRG2, PRSS22, PRSS53, PRUNE2, PSENEN, PSKH1, PSMA2, PSMB5, PSMB6, PSMC2, PSMC3, PSMC4, PSMC5, PSMC6, PSMD10, PSMD11, PSMD12, PSMD13, PSMD6, PSMD9, PSME3, PSMF1, PSMG1

Column: 41598_2025_11151_MOESM1_ESM.pdf-26-RAPGEF5
Genes (35): RARB, RASA2, RASAL2, RASAL3, RASGRP1, RASGRP4, RASL11A, RASSF9, RBAK, RBBP7, RBBP9, RBKS, RBM19, RBM23, RBM45, RBM47, RBP7, RBPMS2, RCAN2, RCC2, RDH11, RDH12, REC8, REEP2, REEP5, REL, RELT, REPIN1, RER1, RETSAT, REV1, RGCC, RGN, RGS8, RHOH

Column: 41598_2025_11151_MOESM1_ESM.pdf-27-RINT1
Genes (24): RIOK2, RITA1, RMDN1, RNASE2, RNASEH1, RNASEH2B, RND3, RNF11, RNF121, RNF125, RNF13, RNF14, RNF144A, RNF144B, RNF150, RNF175, RNF183, RNF207, RNF213, RNF26, RNF39, RNF6, RNF8, RNLS

Column: 41598_2025_11151_MOESM1_ESM.pdf-28-RPS6KA6
Genes (40): RRAGA, RRAS2, RRN3, RRP1, RRP36, RRP8, RSAD2, RSPH1, RTKN2, RTN3, RTN4IP1, RUNDC1, RUNX2, RUNX3, RUVBL1, RWDD1, RWDD2B, RWDD3, RWDD4, S100A10, S100A13, S100A16, S100B, S1PR2, S1PR3, SAE1, SAMD1, SAMD13, SAMD9L, SAMHD1, SAMM50, SAP18, SAR1A, SAR1B, SARAF, SAT2, SAYSD1, SBK1, SBNO2, SCAMP1

Column: 41598_2025_11151_MOESM1_ESM.pdf-29-SERTM1
Genes (21): SESTD1, SETD2, SETD3, SETD4, SETD5, SETMAR, SETX, SF3B1, SF3B5, SFI1, SFN, SFRP2, SFSWAP, SFT2D1, SFTPB, SFXN2, SFXN3, SFXN4, SGK1, SH2D2A, SH3BGR

Column: 41598_2025_11151_MOESM1_ESM.pdf-31-SHANK2
Genes (11): SHC3, SHISA2, SHISA5, SHISA9, SHROOM1, SHROOM4, SIAE, SIGLEC9, SIK1, SIN3B, SIPA1L2

Column: 41598_2025_11151_MOESM1_ESM.pdf-32-SLC16A2
Genes (31): SLC17A9, SLC18A3, SLC18B1, SLC1A1, SLC1A5, SLC20A1, SLC20A2, SLC22A31, SLC23A2, SLC25A11, SLC25A14, SLC25A15, SLC25A17, SLC25A20, SLC25A26, SLC25A3, SLC25A33, SLC25A37, SLC25A38, SLC25A39, SLC25A4, SLC25A40, SLC25A42, SLC25A44, SLC25A5, SLC25A6, SLC26A3, SLC26A4, SLC26A7, SLC27A4, SLC27A6

Column: 41598_2025_11151_MOESM1_ESM.pdf-33-SLC30A9
Genes (11): SLC33A1, SLC34A2, SLC35A1, SLC35A3, SLC35A4, SLC35B1, SLC35B3, SLC35B4, SLC35D1, SLC35G1, SLC39A11

Column: 41598_2025_11151_MOESM1_ESM.pdf-34-SMIM20
Genes (39): SMIM5, SMIM7, SMNDC1, SMPD1, SMYD4, SNAPC5, SNCAIP, SNRNP25, SNRNP27, SNTA1, SNX11, SNX13, SNX17, SNX27, SNX3, SNX4, SNX9, SOCS4, SOCS6, SOD1, SOD3, SORD, SORT1, SOSTDC1, SOX4, SP110, SP140L, SP2, SPA17, SPAG16, SPAG7, SPATA17, SPATA2, SPATA32, SPATA7, SPATS2L, SPCS1, SPCS2, SPECC1L

Column: 41598_2025_11151_MOESM1_ESM.pdf-35-SPTY2D1
Genes (36): SPX, SRA1, SRCAP, SRCIN1, SREBF1, SRGAP2, SRGAP2C, SRGAP3, SRI, SRP9, SRPK2, SRPRB, SRPX2, SRRM2, SRSF10, SRSF3, SRSF8, SSC5D, SSR1, SSRP1, SSU72, STAC, STAM2, STARD13, STARD3NL, STARD7, STAT4, STAT6, STAU1, STEAP1, STIP1, STK16, STK25, STK38, STK4, STMN3

Column: 41598_2025_11151_MOESM1_ESM.pdf-36-STRAP
Genes (38): STT3A, STT3B, STX12, STX18, STX5, STX7, STXBP5L, SUB1, SUCLA2, SUCLG1, SUCLG2, SUFU, SUGT1, SULF2, SULT1A1, SULT1A2, SUMF2, SUMO1, SUN2, SUOX, SUPT5H, SURF1, SURF4, SUSD4, SUZ12, SWI5, SWSAP1, SYBU, SYCE1L, SYNCRIP, SYNDIG1, SYNDIG1L, SYNJ1, SYNM, SYNPO, SYPL1, SYS1, TACC2

Column: 41598_2025_11151_MOESM1_ESM.pdf-37-TBCCD1
Genes (27): TBCEL, TBCK, TBL2, TBP, TBPL1, TBX19, TBX22, TCEAL1, TCEAL3, TCEAL4, TCEAL8, TCERG1, TCF3, TCF7, TCF7L1, TCFL5, TCHH, TCTA, TCTN3, TDRD9, TEAD4, TEP1, TET3, TEX2, TEX261, TEX264, TFAP2C

Column: 41598_2025_11151_MOESM1_ESM.pdf-38-TIMP1
Genes (20): TIMP4, TLCD2, TLE6, TLR5, TLR6, TM2D2, TM4SF18, TM9SF1, TM9SF2, TMA7, TMBIM6, TMC6, TMC8, TMCO1, TMCO4, TMED10, TMED2, TMED3, TMED4, TMED5

Column: 41598_2025_11151_MOESM1_ESM.pdf-41-TRMT10C
Genes (33): IFT56, IFT70A, TRMT1L, TRMT61B, TROAP, TRPT1, TSC22D3, TSEN15, TSHR, TSPAN3, TSPAN31, TSPAN7, TSPO2, TSPYL1, TSR2, TTC1, TTC12, TTC19, TTC32, TTC33, TTC39C, TTL, TTPAL, TUBA1A, TUBB3, TUBD1, TUBGCP5, TUFM, TUSC1, TUSC2, TXN2, TXNDC15, TYW2

Column: 41598_2025_11151_MOESM1_ESM.pdf-43-ANAPC13
Genes (41): ADIPOR2, ALDH9A1, ALG14, ANAPC15, CLN5, COMMD8, COPZ1, CYCS, DHRS7, EBAG9, ELAC1, ESAM, FHL1, GNA14, HGD, HSBP1, ISCA1, KATNAL2, KCNQ1, MISO1, MKKS, MPPED2, MRO, MT1F, MTCH1, PEF1, PRPS1, RTN3, RTN4IP1, RWDD4, SLC25A33, SLC4A4, SPA17, SPCS2, SPX, SUCLG1, TMEM14B, TMX2, TPMT, WWOX, YIPF1

Column: 41598_2025_11151_MOESM1_ESM.pdf-44-AIFM1
Genes (43): AACS, C15orf61, CFAP68, CISD2, CLCNKB, CLYBL, COQ5, CYB5D2, DERL2, FAHD2A, FBXO8, GLRX5, HACL1, HYKK, LAMTOR1, MOCS2, MORN2, MRPS28, NAA20, NDUFB2, NDUFB3, NMNAT1, NT5C3B, NUDT9, OSCP1, PNPLA4, POR, PPIL1, PRADC1, RAB1A, SDSL, SLC25A15, SLC25A4, SLC35B1, SLC39A14, SMIM19, SNX11, SRPRB, TCTA, TM2D2, TMEM171, TRIP4, XPA

Column: 41598_2025_11151_MOESM1_ESM.pdf-45-TMEM230
Genes (41): ABHD10, ABHD6, ABTB3, BCCIP, BCDIN3D, BNIP1, COX7B, FBXL5, FBXO16, FKBP4, GSTM3, HIGD1A, HSPA5, KRT10, MANF, METTL23, MRPS10, MRPS14, NDFIP1, NDUFB5, NFIA, PDIA3, PPARGC1A, PPCS, QDPR, RAB2A, SCO1, SDF2L1, SEPHS1, SETMAR, SLC33A1, SSU72, TIMM17A, TIMM21, TIMMDC1, TMCO1, TMEM50B, TRAPPC6A, UCHL3, VCF2, VTI1B

Column: 41598_2025_11151_MOESM1_ESM.pdf-46-IDI1
Genes (42): ALDH1A1, ALDH7A1, ATG4A, C11orf71, C8orf48, CETN2, COX8A, CPQ, CRADD, DLD, DNAJB11, DYNLT1, ECHS1, ECSIT, ETFA, GLT8D1, HTATIP2, IGF2BP2, IMMT, LGMN, LYSET, MAPKAP1, MIOX, MT1M, MTCH2, MTFR1L, PARK7, PARP14, PDHB, POP4, PRDX1, PRDX3, REEP5, RNF14, RPP14, SEC11C, SEC62, SIRT4, SMIM20, THNSL1, TMEM167B, TXNDC15

Column: 41598_2025_11151_MOESM1_ESM.pdf-48-APOO
Genes (15): APOO, BCCIP, BCDIN3D, BNIP1, CETN2, CISD2, CLCNKB, CLYBL, COPZ1, COQ5, COX7B, COX8A, CPQ, CRADD, CYCS

Column: 41598_2025_11151_MOESM1_ESM.pdf-48-SUCLG1
Genes (32): AIFM1, APOO, BNIP1, COPZ1, COX7B, COX8A, CYCS, DLD, EIF2B2, ETFA, FDX1, HGD, IMMT, MTCH2, NDUFB2, NDUFB3, NDUFB5, PPARGC1A, PRDX1, RAB1A, RNF14, SCO1, SIRT4, SLC4A4, SUCLG1, TIMM17A, TIMMDC1, TM2D2, TMX2, VDAC3, VTI1B, XPA

Column: 41598_2025_11151_MOESM1_ESM.pdf-49-CYCS
Genes (5): CYCS, DERL2, DHRS7, DLD, DNAJB11

Column: 41598_2025_11151_MOESM1_ESM.pdf-49-ABHD10
Genes (32): AIFM1, APOO, COQ5, COX7B, COX8A, CRADD, CYCS, DERL2, DNAJB11, ECHS1, ETFA, FN1, HIGD1A, HSPA5, IMMT, LYSET, MTCH1, NDUFB5, PARK7, PDHB, PDIA3, POR, PRDX3, SDF2L1, SDSL, SEC62, SLC25A4, SLC35B1, SUCLG1, TIMM17A, UCHL3, VDAC3

Column: 41598_2025_11151_MOESM1_ESM.pdf-50-DNAJB11
Genes (13): DNAJB11, DSTN, ECHS1, ECSIT, EIF2B2, ELAC1, ETFA, FAHD2A, FBXL5, FBXO16, FBXO8, FDX1, FN1

Column: 41598_2025_11151_MOESM1_ESM.pdf-50-PDIA3
Genes (34): ALDH7A1, ALDH9A1, CISD2, COQ5, COX7B, CYCS, DLD, ECHS1, ETFA, FBXO16, FBXO8, GLRX5, HGD, HSBP1, HSPA5, ISCA1, KRT10, MANF, MOCS2, MRO, NDUFB2, NDUFB3, NDUFB5, PARK7, PDHB, POR, PRDX3, QDPR, SEC62, SLC33A1, SUCLG1, TIMM21, TIMMDC1, VDAC3

Column: 41598_2025_11151_MOESM1_ESM.pdf-51-FN1
Genes (11): FN1, GLRX5, GNA14, HGD, HIGD1A, HSBP1, HSPA5, HTATIP2, IDI1, IGF2BP2, IMMT

Column: 41598_2025_11151_MOESM1_ESM.pdf-51-ALDH1A1
Genes (33): AACS, ALG14, CPQ, CYCS, DERL2, DLD, DNAJB11, FAHD2A, FBXL5, FDX1, FN1, HSPA5, IMMT, ISCA1, KCNQ1, LAMTOR1, MANF, NDUFB3, PARK7, PDHB, PDIA3, PRDX1, PRDX3, QDPR, SDF2L1, SEC62, SEMA4C, SLC25A4, SLC33A1, SRPRB, SUCLG1, TIMM17A, VDAC3

Column: 41598_2025_11151_MOESM1_ESM.pdf-52-IMMT
Genes (18): IMMT, ISCA1, KCNQ1, KRT10, LAMTOR1, LGMN, MANF, MOCS2, MRO, MRPS10, MRPS14, MRPS28, MT1F, MT1M, MTCH1, MTCH2, NDFIP1, NDUFB2

Column: 41598_2025_11151_MOESM1_ESM.pdf-52-APOO
Genes (34): BCDIN3D, COX7B, CYCS, DNAJB11, ELAC1, FBXO8, FDX1, FN1, GLRX5, HIGD1A, HSBP1, HSPA5, IGF2BP2, MRPS10, MRPS14, MRPS28, MT1F, MT1M, NDUFB3, NDUFB5, NMNAT1, PARK7, PDHB, PDIA3, RAB1A, RNF14, SDF2L1, SEC11C, SLC35B1, SPCS2, SRPRB, SUCLG1, TIMMDC1, VDAC3

Column: 41598_2025_11151_MOESM1_ESM.pdf-53-NDUFB2
Genes (7): NDUFB2, NDUFB3, NDUFB5, NMNAT1, NT5C3B, NUDT9, PARK7

Column: 41598_2025_11151_MOESM1_ESM.pdf-53-NDUFB5
Genes (29): AIFM1, APOO, COX7B, COX8A, CYCS, DLD, ECSIT, ETFA, HIGD1A, MOCS2, MRPS10, MRPS14, MTCH1, MTCH2, NDUFB2, NDUFB3, NDUFB5, PARK7, PDHB, PPARGC1A, PRDX1, PRDX3, PRPS1, SIRT4, SLC25A33, SNX11, SUCLG1, TIMM17A, TIMMDC1

Column: 41598_2025_11151_MOESM1_ESM.pdf-54-PARK7
Genes (7): PARK7, PDHB, PDIA3, PNPLA4, POP4, POR, PPARGC1A

Column: 41598_2025_11151_MOESM1_ESM.pdf-54-PDIA3
Genes (33): ABHD10, ABHD6, ALDH7A1, ALDH9A1, CYCS, DERL2, DLD, DNAJB11, ECHS1, ETFA, FDX1, FN1, HSPA5, IMMT, LGMN, MANF, MRPS10, NDUFB5, PARK7, PRDX1, PRDX3, PRPS1, RAB2A, RPP14, SDF2L1, SEC62, SIRT4, SLC33A1, SUCLG1, TIMM17A, TMEM230, UCHL3, VDAC3

Column: 41598_2025_11151_MOESM1_ESM.pdf-55-PPARGC1A
Genes (9): PPARGC1A, PRDX1, PRDX3, PRPS1, QDPR, RAB1A, RAB2A, REEP5, RNF14

Column: 41598_2025_11151_MOESM1_ESM.pdf-55-ADIPOR2
Genes (33): AIFM1, BCCIP, BNIP1, COPZ1, CYCS, DLD, DSTN, ETFA, GLRX5, HSPA5, IDI1, IMMT, MTCH2, NDFIP1, NDUFB3, NDUFB5, NUDT9, PARK7, PDHB, PDIA3, PPARGC1A, PRDX1, PRDX3, RAB1A, RAB2A, RTN3, SIRT4, SUCLG1, TMCO1, TRAPPC6A, TRIP4, VDAC3, VTI1B

Column: 41598_2025_11151_MOESM1_ESM.pdf-56-RPP14
Genes (11): RPP14, RTN3, SCO1, SDF2L1, SDSL, SEC11C, SEC62, SEMA4C, SIRT4, SLC25A33, SLC25A4

Column: 41598_2025_11151_MOESM1_ESM.pdf-56-ABHD6
Genes (30): AIFM1, ALG14, COX7B, CYCS, DERL2, DLD, DNAJB11, FN1, HSPA5, IMMT, MANF, NMNAT1, PDIA3, POP4, PPARGC1A, PRDX3, REEP5, RTN3, SCO1, SDF2L1, SEC11C, SEC62, SLC25A4, SLC33A1, SLC35B1, SPCS2, SRPRB, SUCLG1, TIMM17A, VDAC3

Column: 41598_2025_11151_MOESM1_ESM.pdf-57-SLC25A4
Genes (9): SLC33A1, SLC35B1, SLC4A4, SMIM19, SNX11, SPCS2, SRPRB, SSU72, SUCLG1

Column: 41598_2025_11151_MOESM1_ESM.pdf-57-CYCS
Genes (32): ALDH7A1, APOO, CLCNKB, CLYBL, CYCS, DLD, DNAJB11, ECHS1, EIF2B2, GNA14, HSPA5, MANF, MRPS10, MTCH2, NDUFB3, NDUFB5, NT5C3B, PARK7, PDHB, PDIA3, PRDX3, PRPS1, SDF2L1, SEC11C, SEC62, SLC25A4, SLC33A1, SLC35B1, SPCS2, SRPRB, THNSL1, VDAC3

Column: 41598_2025_11151_MOESM1_ESM.pdf-58-SUCLG1
Genes (14): LYSET, SUCLG1, THNSL1, TIMM17A, TIMM21, TIMMDC1, TM2D2, TMCO1, TMEM230, TMX2, TRAPPC6A, TRIP4, UCHL3, VDAC3

Column: 41598_2025_11151_MOESM1_ESM.pdf-58-HTATIP2
Genes (32): ALDH7A1, APOO, CISD2, CLYBL, COQ5, CYCS, DHRS7, DLD, ECSIT, ETFA, HSPA5, IMMT, MRPS14, MTCH1, NDUFB2, NDUFB3, NDUFB5, PARK7, PDHB, PDIA3, PRDX1, PRDX3, RAB1A, SLC25A4, SMIM19, SSU72, TIMM17A, TIMM21, TIMMDC1, TM2D2, TMX2, WWOX

Column: 41598_2025_11151_MOESM1_ESM.pdf-59-SRPRB
Genes (6): ALDH7A1, BNIP1, CETN2, ETFA, RAB1A, TRAPPC6A
